Paper: PMC9345973 (part 1 of 2)
Source: Rummagene, which extracts columns of genes from supplementary tables. Genes are given as human symbols even where the study used another organism, and not in the table's order.

Column: 41598_2022_17510_MOESM11_ESM.xlsx-Sheet1-GSE161044_DEGs
Caption: Supplementary Information 11
Genes (1946): A2M, AAK1, AARD, AASS, ABAT, ABCA1, ABCA5, ABCA6, ABCA9, ABCB7, ABCG1, ABCG4, ABI2, ABI3, ABLIM1, ABLIM3, ABRA, ABRACL, ABTB3, ACADSB, ACAN, ACAP1, ACKR4, ACOD1, ACP3, ACP5, ACTC1, ACTR3, ADAM12, ADAM19, ADAM22, ADAM8, ADAMTS12, ADAMTS13, ADAMTS17, ADAMTS4, ADAMTS5, ADAMTS6, ADCY1, ADCY5, ADCY7, ADCY9, ADGB, ADGRA2, ADGRG2, ADGRG5, ADGRL3, ADM2, ADRA2C, AFAP1L1, AFDN, AFF3, AGAP2, AGMAT, AGO1, AGTR2, AHCYL2, AHI1, AHNAK2, AHR, AIF1, AKAIN1, AKAP6, AKAP7, AKR1B10, AKR7A3, ALCAM, ALDH1A1, ALDH1A2, ALDH1A3, ALDH1L2, ALDH3A1, ALDH6A1, ALOX15B, ALOXE3, ALPG, ALX3, ALX4, AMIGO1, AMOTL1, AMOTL2, ANGPT1, ANGPT4, ANGPTL1, ANGPTL2, ANGPTL4, ANGPTL8, ANK1, ANK2, ANKH, ANKLE1, ANKRD2, ANO1, ANO3, ANPEP, ANXA8, AOC1, AP1G2, AP3B2, AP3S1, APBA1, APCDD1, APLN, APLNR, APOB, APOBEC1, APOBEC3B, APOC1, APOC4, AQP1, AQP11, AQP12A, AR, ARFGEF3, ARG1, ARHGAP11A, ARHGAP22, ARHGAP25, ARHGAP28, ARHGAP30, ARHGAP32, ARHGAP36, ARHGAP4, ARHGAP44, ARHGAP45, ARHGAP6, ARHGAP9, ARHGEF17, ARHGEF19, ARK2C, ARL11, ARL4D, ARL5C, ARMC3, ARPC4, ARPC5, ARPP21, ASB13, ASF1B, ASH1L, ASIC1, ASPM, ASTN2, ATF2, ATF3, ATG13, ATOX1, ATP10B, ATP13A3, ATP1A2, ATP2C2, ATP4A, ATP6V0D2, ATP6V0E2, ATP8B4, ATP9A, AUNIP, AURKA, AURKB, AVL9, AXIN2, B3GALT1, B3GNT5, B3GNT6, B4GALT6, BAG4, BAHCC1, BARHL2, BARX1, BATF, BBX, BCL2, BCL2A1, BCL2L11, BCL3, BCR, BEST1, BEX2, BGN, BHLHE41, BIN2, BIRC5, BLNK, BLOC1S2, BMAL2, BMP1, BMP15, BMP5, BMP6, BMX, BOD1L1, BPTF, BRCA1, BRIP1, BSN, BTG1, BTN1A1, BTNL9, BUB1, BUB1B, C1QA, C1QB, C1QL1, C1QTNF4, C1QTNF5, C1QTNF6, C1QTNF7, C1QTNF9, C2CD2, C5AR1, C7, CABP2, CACHD1, CACNA1E, CACNA2D3, CACNB2, CACNG3, CACNG5, CACNG8, CADM4, CALCA, CALCB, CALML3, CALML5, CAMK2A, CAMK2B, CAMKK2, CAMKV, CAP2, CAPG, CAPN3, CAPN6, CARD10, CARD14, CASZ1, CAVIN2, CBFA2T3, CCDC69, CCDC80, CCKBR, CCL11, CCL2, CCL21, CCL3, CCL7, CCNA2, CCNB1, CCND2, CCNE1, CCNE2, CCR7, CD109, CD14, CD163, CD19, CD2, CD200R1, CD22, CD226, CD244, CD276, CD2AP, CD300A, CD300E, CD300LB, CD300LF, CD33, CD36, CD37, CD38, CD44, CD53, CD5L, CD68, CD7, CD72, CD84, CD86, CD8B, CDC20, CDC42BPG, CDC6, CDCA2, CDCA3, CDCA8, CDH17, CDH20, CDH6, CDK1, CDK5R2, CDKL5, CDKN2A, CDKN2B, CDKN3, CDS2, CDT1, CEACAM4, CEBPA, CEBPB, CEBPE, CECR2, CELA1, CELF2, CELF3, CELF4, CELF5, CELF6, CENPA, CENPE, CENPF, CENPH, CENPI, CENPK, CENPM, CENPN, CENPT, CENPU, CENPW, CEP55, CEP72, CERCAM, CERS4, CFAP161, CFAP44, CFP, CGA, CGNL1, CGREF1, CHAC1, CHAF1B, CHD5, CHFR, CHGA, CHGB, CHI3L1, CHRDL1, CHRDL2, CHRM1, CHRM3, CHRM4, CHRM5, CHRNA10, CHRNA7, CHRNA9, CHRNB3, CHST1, CHST15, CHST5, CIAO2A, CIDEC, CILP2, CIMAP2, CKAP2, CKAP4, CKS2, CLCN3, CLCNKA, CLDN15, CLDN4, CLEC10A, CLEC12A, CLEC12B, CLEC1B, CLEC4D, CLEC4E, CLEC5A, CLEC7A, CLIC5, CLIP2, CLIP4, CLSTN3, CMPK1, CMTM3, CMTM5, CMTM7, CNBD2, CNKSR1, CNKSR2, CNNM1, CNP, CNR1, CNTF, CNTFR, COBL, COCH, COL11A1, COL12A1, COL13A1, COL15A1, COL19A1, COL1A1, COL24A1, COL25A1, COL3A1, COL4A1, COL4A6, COL5A2, COL5A3, COL9A2, COL9A3, COLEC12, COLGALT1, COMP, CORIN, CORO1A, COTL1, COXFA4L2, CPEB2, CPEB3, CPED1, CPLX2, CPNE3, CPNE6, CPVL, CPXM2, CR2, CRABP1, CRB2, CRB3, CREBL2, CREBRF, CRIM1, CRLF1, CRLF2, CRTC1, CRTC3, CRYBA4, CRYBB1, CSF2RA, CSF2RB, CSF3R, CSMD1, CSPG5, CST7, CTHRC1, CTLA4, CTRC, CTSA, CTSB, CTSD, CTSE, CTSK, CTSZ, CTXN3, CXCL1, CXCL14, CXCL2, CXCL3, CXCR1, CXCR2, CXCR4, CXXC4, CYBB, CYFIP2, CYP17A1, CYP26B1, CYRIB, CYTH1, CYTH4, CYTIP, CYTL1, DAB2IP, DAP, DAPL1, DBF4, DCAF12L1, DCAF12L2, DCBLD2, DCC, DCDC2, DCLK3, DCTD, DCTPP1, DDAH1, DDIAS, DDN, DDR2, DENND1C, DENND2D, DENND4C, DEPDC1, DEPDC1B, DEPTOR, DGAT2, DGKG, DIP2C, DIRAS2, DISP2, DKK2, DLG2, DLGAP1, DLGAP2, DLGAP3, DLGAP5, DMBT1, DMRTC2, DMTN, DNAH12, DNAI2, DNAJC22, DNAJC27, DNAJC28, DNAJC6, DNAL1, DNASE1L1, DNASE2, DNTT, DOC2B, DOCK3, DOCK5, DOK2, DOK3, DOK5, DPEP1, DPEP2, DPEP3, DPP4, DRC1, DRD1, DSC2, DSCAML1, DSCC1, DSG1, DSG2, DSG3, DSN1, DSP, DTNA, DTX1, DUSP11, DUSP16, DUSP2, DUSP5, DUSP8, DYNC1I1, DYNLT1, DYRK2, DYSF, E2F8, EBI3, ECE1, ECT2, EDA, EDIL3, EDN3, EEPD1, EFEMP1, EFHB, EGLN3, EGR2, EHD3, EHHADH, EIF4E2, ELMOD1, ELN, ELOVL5, EME1, EMILIN2, EML5, EMX1, EMX2, EP300, EPB41L1, EPB41L5, EPHA3, EPHA4, EPHA6, EPM2A, EPOR, EPS8L1, EPYC, ERBB3, ERCC6L, ERFE, ERVFRD-1, ESCO2, ESPL1, ESPN, ESYT3, ETV4, EVA1A, EVI2A, EVI2B, EXO1, EXOC3L2, EXPH5, EYA1, EYA2, EYA4, EZH2, F11R, F2R, F2RL2, FA2H, FABP4, FABP5, FABP7, FADS6, FAM111A, FAM151A, FAM163B, FAM170B, FAM171B, FAM174B, FAM187A, FANCA, FANCI, FAP, FAT3, FAT4, FBLL1, FBLN2, FBLN5, FBLN7, FBN1, FBXL16, FBXO21, FBXO40, FBXO41, FCAR, FCER1G, FCGR1A, FCMR, FCRL1, FCRL2, FCRLA, FCRLB, FERMT3, FES, FETUB, FGD3, FGF13, FGF14, FGF5, FGF7, FGFBP1, FGFRL1, FGR, FHL5, FHOD3, FKBP1B, FMO3, FMOD, FN1, FNDC1, FOLR1, FOLR2, FOXD2, FOXG1, FOXN3, FOXO1, FOXO6, FRAS1, FREM2, FRMD3, FRMPD4, FRRS1L, FRYL, FRZB, FST, FSTL4, FTH1, FUT4, FUT7, FXYD2, FXYD3, FYN, FZD4, FZD7, G6PD, GAB2, GABRA3, GABRA4, GABRR2, GAD2, GADD45G, GAL3ST1, GALE, GALNS, GALNT3, GALNT6, GALNT9, GAS2L2, GAS2L3, GASK1B, GDAP1, GDF10, GDF15, GDF3, GEN1, GFAP, GFI1B, GFRA1, GGT1, GINS1, GINS4, GIPC3, GJB1, GJC2, GLB1, GLDN, GLIPR1, GLRX, GM2A, GMFG, GMIP, GMNN, GNA15, GNAI1, GNAO1, GNAZ, GNB5, GNG10, GNG7, GNGT2, GPAT3, GPC3, GPD1, GPER1, GPNMB, GPR101, GPR132, GPR149, GPR161, GPR176, GPR3, GPR45, GPR6, GPR62, GPR65, GPR68, GPR84, GPX1, GPX3, GPX6, GPX7, GREB1L, GREM1, GRIA1, GRIK3, GRIN1, GRIN2B, GRK3, GRM7, GRM8, GRN, GSAP, GSPT2, GTPBP1, GTSE1, GUCY1A2, GUCY2C, GUCY2D, GUSB, GXYLT2, H1-2, H1-6, H1-8, H2AX, H2BC12, HAP1, HAPLN2, HAS2, HAUS7, HAVCR2, HCAR1, HCK, HCLS1, HCST, HDAC4, HEATR5A, HECTD4, HECW1, HEG1, HEPACAM2, HES5, HGD, HHIP, HIF3A, HIPK1, HIPK2, HIPK3, HIVEP1, HJURP, HK2, HK3, HLCS, HLF, HMGA2, HMGCLL1, HMOX1, HNF1B, HOXB3, HP, HPCA, HPCAL4, HPSE, HPSE2, HS3ST2, HS3ST3A1, HS3ST3B1, HSD11B2, HTATIP2, HTR2B, HTR3A, HTRA1, HVCN1, HYAL1, HYCC2, HYKK, IBSP, ICAM5, IFI30, IFIT1, IFITM1, IFNGR1, IFNGR2, IFNLR1, IGF1, IGF2BP2, IGF2BP3, IGFBP5, IGSF10, IGSF11, IGSF3, IGSF6, IKBKE, IKZF4, IL10RB, IL11, IL17RA, IL17RD, IL1A, IL1B, IL1R2, IL1RN, IL2RA, IL2RG, IL33R, IL34, IL36B, IL36R, IL3RA, IL6, IL6ST, ILDR2, IMPA2, IMPDH1, INCENP, INO80D, INPP4A, INPP4B, INSR, IQGAP3, IQSEC2, IQSEC3, IRF5, IRF8, IRS1, IRX3, ISL1, ISLR2, ISOC1, ITGA11, ITGA2, ITGAD, ITGAL, ITGAX, ITGB2, ITGB4, ITGB7, ITIH2, ITIH3, ITPR2, ITPRID2, IVNS1ABP, JADE1, JADE2, JAKMIP1, JAM2, JAML, JMY, JPH3, KANK2, KAT6A, KAZN, KBTBD11, KCNA5, KCNA6, KCNB1, KCNC4, KCND1, KCNE3, KCNE4, KCNF1, KCNH3, KCNJ13, KCNJ2, KCNJ4, KCNK13, KCNK9, KCNMA1, KCNN4, KCNQ2, KCNQ4, KCNV2, KDELR2, KHDRBS3, KIF11, KIF13B, KIF15, KIF16B, KIF18A, KIF18B, KIF19, KIF20A, KIF20B, KIF22, KIF23, KIF24, KIF26A, KIF4A, KIFC1, KISS1R, KITLG, KLF12, KLF15, KLF4, KLF9, KLHDC7A, KLHL11, KLHL30, KLHL34, KLHL42, KLHL6, KLK6, KLRG2, KMT2A, KNL1, KNSTRN, KNTC1, KRT12, KRT13, KRT19, KRT31, KRT34, KRT7, KRT71, KRT75, KRT76, KRT77, KRT79, KSR2, LAD1, LAMB3, LAMC3, LAMP5, LAPTM5, LARP4B, LATS2, LAX1, LAYN, LBP, LCAT, LCP1, LCP2, LDHA, LDLRAD1, LDLRAD3, LEPR, LGALS2, LGALS3, LGI3, LGMN, LGR6, LHFPL1, LHFPL5, LHX2, LIF, LIFR, LILRB3, LILRB4, LIN7C, LITAF, LIX1, LMCD1, LMX1A, LONRF1, LONRF2, LOX, LOXL2, LOXL4, LPAR3, LPAR6, LPCAT1, LPIN1, LPP, LPXN, LRCH2, LRCH3, LRFN4, LRP6, LRRC25, LRRC3, LRRC7, LRRN3, LRRN4, LRRTM1, LRRTM3, LSP1, LSR, LST1, LTBP2, LXN, LY6G6F, LY6H, LY75, LYN, LYZL1, LZTS3, MAFB, MAG, MAGEE1, MAGEL2, MAGI2, MAGI3, MAL2, MAMSTR, MAP2, MAP3K13, MAP3K20, MAP4K1, MAPK10, MAPK11, MAPK13, MAPK4, MARCKS, MARCKSL1, MARVELD2, MASTL, MATK, MB, MBOAT1, MCEMP1, MCM10, MCM3, MCM5, MCOLN3, MDFIC, MDGA1, MED12L, MEGF9, MEIOB, MEIS2, MEIS3, MELK, MELTF, MEMO1, MEOX1, MEPE, METRNL, MEX3B, MFHAS1, MFRP, MGARP, MGAT3, MGLL, MGP, MGST1, MGST2, MIB1, MICAL1, MICAL3, MICALL2, MICB, MIGA1, MINDY2, MIS18A, MIS18BP1, MITF, MKI67, MKX, MLKL, MLLT3, MMP12, MMP13, MMP14, MMP2, MMP8, MMP9, MMS22L, MN1, MNDA, MOB3A, MOG, MOGAT2, MOXD1, MPP2, MPP7, MPPED1, MPV17L, MREG, MRGPRX2, MS4A2, MS4A4A, MS4A6A, MSR1, MSRA, MT-CO1, MT-CYB, MT-ND1, MT-ND5, MTAP, MTHFD2, MTNR1A, MTR, MTUS2, MTX3, MUC20, MXRA8, MYBL1, MYBL2, MYH7, MYLK3, MYO1F, MYO1G, MYO7A, MYOD1, MYOF, MYOM2, MYRF, MYRIP, NABP1, NACC2, NALCN, NALF2, NAPSA, NCAN, NCAPG2, NCAPH, NCF1, NCF4, NCLN, NCOA2, NCOA3, NCR3, NDC80, NDNF, NDRG3, NDST1, NEBL, NECAB1, NEFM, NEGR1, NEIL3, NELL1, NELL2, NETO1, NEU1, NEURL3, NF1, NFAM1, NFASC, NFE2L1, NFIA, NFIB, NFIC, NFIL3, NGFR, NHP2, NHSL1, NIBAN1, NINJ1, NIPAL3, NIPAL4, NIPSNAP3B, NKAIN1, NKD1, NKX2-2, NKX6-2, NMNAT2, NMU, NOL4, NOS1, NOS3, NOVA1, NOVA2, NOX4, NPC1, NPC2, NPL, NPPA, NPTX1, NPY, NR0B1, NR2C2, NR3C2, NRG1, NRN1, NRSN1, NRSN2, NSG2, NT5C1A, NTN1, NTN4, NUF2, NUGGC, NUP62CL, NUSAP1, NXPH4, NYNRIN, OASL, OGFRL1, OIT3, OLAH, OLFML1, OLIG2, OLR1, OMD, ORC1, OSCAR, OSM, OSTC, OTOF, OXT, P2RX1, P2RX2, P2RX4, P2RY1, P2RY10, P3H2, P4HA3, P4HB, PABPC4L, PADI2, PADI3, PAIP2B, PALMD, PAPSS2, PARD3B, PARD6G, PARM1, PARPBP, PARVG, PAX1, PAX8, PBK, PCCA, PCDH12, PCDH8, PCDHB8, PCDHGA10, PCDHGA4, PCDHGA8, PCDHGA9, PCDHGB4, PCDHGB6, PCDHGB7, PCLO, PCSK2, PDE11A, PDE1A, PDE1B, PDE1C, PDE3A, PDE4DIP, PDE5A, PDE7A, PDE7B, PDE8B, PDGFRB, PDK1, PDLIM4, PDXK, PDYN, PDZD2, PDZRN4, PEG3, PELI2, PENK, PEX5, PF4, PFKFB1, PFKFB3, PGM2L1, PGM5, PGPEP1, PHACTR1, PHACTR2, PHACTR4, PHC3, PHF20, PHIP, PHLPP2, PHOSPHO1, PHYHD1, PI16, PIAS1, PICALM, PIEZO2, PIK3CD, PIK3R3, PIK3R5, PIP4K2A, PKHD1L1, PKMYT1, PKP1, PLA2G7, PLAU, PLAUR, PLBD1, PLCH2, PLCL1, PLD3, PLD5, PLEKHA1, PLEKHA7, PLEKHG1, PLEKHG4, PLEKHH2, PLEKHO1, PLET1, PLIN2, PLK1, PLK3, PLK4, PLOD2, PLP1, PLP2, PLPP5, PLPPR4, PLTP, PLVAP, PLXDC2, PLXNA1, PLXNA4, PLXNB1, PLXNB3, PMEPA1, PML, PMP2, PNCK, PNMA3, PNPLA1, PNPLA7, PODNL1, PODXL, POF1B, POLE2, PON1, POPDC3, POSTN, PPARA, PPARG, PPARGC1A, PPARGC1B, PPIB, PPIC, PPM1E, PPM1K, PPP1R12B, PPP1R13B, PPP1R14B, PPP1R26, PPP1R9A, PRAM1, PRC1, PRCP, PRDM1, PRDM11, PRDM6, PRDX5, PRELID1, PREX2, PRG4, PRKAA2, PRKCA, PRKCB, PRKCE, PRKG2, PRMT8, PRND, PRR11, PRR13, PRR5L, PRRC2B, PRRG4, PRRT2, PRRT4, PSAP, PSCA, PSD3, PSD4, PSRC1, PTAFR, PTCD3, PTGDR, PTGFR, PTGFRN, PTPDC1, PTPN14, PTPN5, PTPN7, PTPRB, PTPRC, PTPRH, PTPRO, PTPRR, PTTG1, PXDN, PYCR1, PYGB, PYGL, PYGO1, R3HDML, RAB11FIP2, RAB11FIP4, RAB31, RAB32, RAB3A, RAB44, RAB6B, RAC2, RACGAP1, RAD51, RAD54B, RAD54L, RAD54L2, RAMP3, RASA3, RASAL1, RASD2, RASGEF1C, RASGRP1, RASGRP3, RASL10B, RASL11B, RASSF10, RASSF2, RASSF4, RBFOX1, RBFOX3, RBM44, RBP4, RCBTB1, RECK, REEP1, RELN, RELT, REN, RERG, RFFL, RFTN1, RGCC, RGMB, RGS1, RGS3, RGS5, RGS6, RHBDF2, RHOBTB2, RHOG, RIC3, RICTOR, RIGI, RIMS3, RIN2, RIPK3, RMND5A, RNASE10, RNASE4, RNASET2, RNF128, RNF144A, RNF151, RNF152, RNF157, RNF180, RNF38, RNF43, RO60, ROBO1, ROBO2, RPE65, RPH3AL, RPS27L, RPS6KL1, RRH, RRM2, RRM2B, RSPO1, RSPO2, RTP3, RUFY4, RUMY1, RUNDC3B, RUNX1, RUNX2, RXFP1, RXFP3, RYR1, RYR2, RYR3, S100A11, S100A4, S100A8, S100A9, S1PR2, S1PR5, SACK1D, SACK1G, SAMD3, SAPCD2, SARM1, SASH3, SAT1, SBNO2, SBSPON, SCARA5, SCG5, SCIMP, SCIN, SCN2A, SCN2B, SCN3A, SCN7A, SCN8A, SCPEP1, SCUBE1, SCUBE3, SDC1, SDF2L1, SDR16C5, SEC16B, SELE, SELENOM, SELL, SELP, SEMA3A, SEMA3D, SEMA3G, SEMA4A, SEMA4D, SEMA7A, SERINC2, SERPINA1, SERPINB8, SERPINE1, SERPINE2, SERPINH1, SERPINI1, SERTAD4, SETD1B, SFRP1, SFRP4, SFT2D2, SFXN5, SGCG, SGMS1, SGO1, SGO2, SGPL1, SGPP2, SGSM1, SH2B2, SH2D1B, SH3BGRL, SH3BGRL3, SH3BP2, SH3GL2, SH3GLB1, SH3RF2, SH3TC2, SHANK1, SHB, SHCBP1, SHE, SHISA3, SHISA7, SHKBP1, SHMT2, SHOX2, SHROOM3, SIGLEC1, SIGLEC15, SIGLEC5, SIPA1L1, SIRT2, SKA1, SKAP2, SKP2, SLA, SLAMF6, SLAMF9, SLC11A1, SLC12A5, SLC13A4, SLC14A1, SLC15A3, SLC16A14, SLC16A3, SLC16A4, SLC16A8, SLC17A6, SLC1A2, SLC20A1, SLC22A15, SLC23A2, SLC24A3, SLC25A12, SLC25A18, SLC25A23, SLC25A37, SLC25A43, SLC26A2, SLC28A2, SLC29A1, SLC2A12, SLC35E2B, SLC35F3, SLC35G1, SLC35G2, SLC36A3, SLC37A2, SLC38A6, SLC39A11, SLC39A12, SLC39A8, SLC41A2, SLC43A1, SLC43A2, SLC43A3, SLC47A1, SLC4A10, SLC4A4, SLC4A5, SLC51A, SLC5A5, SLC60A1, SLC66A3, SLC6A1, SLC6A11, SLC6A17, SLC6A4, SLC7A14, SLC7A3, SLC7A5, SLC7A6, SLC7A7, SLC7A8, SLC8A2, SLC9A4, SLCO5A1, SLFN13, SLIT3, SLITRK1, SLPI, SMAP2, SMARCA2, SMOC1, SMOX, SMPD3, SMPDL3A, SNAI2, SNPH, SNRK, SNRPG, SNURF, SNX20, SOBP, SOCS7, SORBS1, SORCS3, SOST, SOX10, SOX11, SOX9, SP4, SP7, SPARC, SPARCL1, SPATA18, SPC25, SPHKAP, SPI1, SPIB, SPOCK2, SPP1, SPTB, SPTBN1, SPTBN2, SPTLC3, SPTSSB, SPX, SRGAP1, SRGAP3, SRPX2, SRRM4, SRSF6, SSPN, SSR2, ST14, ST3GAL4, ST6GALNAC2, STAP1, STEAP3, STEAP4, STIL, STK17B, STK32C, STMN1, STMN4, STOX1, STUM, STX1B, SUSD6, SUZ12, SV2C, SVOP, SYBU, SYCN, SYDE1, SYDE2, SYK, SYN1, SYN2, SYNDIG1L, SYNM, SYNPO2, SYNPO2L, SYNPR, SYP, SYT1, SYT17, SYT7, SYT9, SYTL3, SYTL4, TAC4, TACC3, TAL2, TAT, TBC1D1, TBC1D10C, TBC1D9, TBX15, TBXAS1, TCAF1, TCAIM, TCEAL5, TCERG1L, TCF12, TCF19, TCF23, TCFL5, TCIRG1, TEF, TEK, TENM2, TEX2, TF, TFAP2A, TFAP2B, TFAP2C, TFCP2L1, TFEC, TFRC, TGFB1, TGFB2, TGFBR1, TGIF1, THBD, THBS1, THG1L, THSD7A, TIAM1, TICRR, TIMP3, TIPE2, TK1, TLN2, TLR2, TM4SF19, TMED3, TMEFF2, TMEM119, TMEM130, TMEM132C, TMEM143, TMEM156, TMEM176A, TMEM179, TMEM182, TMEM202, TMEM220, TMEM26, TMEM52B, TMEM63C, TMEM64, TMEM71, TMEM82, TMEM86A, TMOD2, TMPRSS11F, TMPRSS5, TMSB4X, TMTC1, TMTC4, TNC, TNFAIP2, TNFRSF12A, TNFRSF14, TNFRSF21, TNFSF15, TNFSF9, TNIK, TNIP3, TNN, TNNT2, TNNT3, TNRC6C, TNS1, TNS2, TOB1, TOM1L2, TOP2A, TOR4A, TOX2, TP53INP1, TPSAB1, TPSB2, TPST2, TPX2, TRA2A, TRABD2B, TREM1, TREM2, TREML1, TRH, TRHDE, TRHR, TRIB3, TRIM37, TRIM46, TRIM55, TRIM59, TRIM72, TRIP13, TRPA1, TRPC5, TRPM3, TRPM8, TRPV2, TSHB, TSHZ2, TSPAN10, TSPAN18, TSPAN8, TSPYL4, TSPYL5, TTBK2, TTC9, TTK, TTYH2, TUB, TUBA1A, TUBB4A, TULP4, TUT4, TWSG1, TXNDC16, TYROBP, UBASH3B, UBE2C, UBE2T, UBN2, UBR1, UBR3, UCN2, UGCG, UGT1A5, UGT8, UHRF1, UNC13C, UNC5A, UNC5B, UNC5D, UNC79, UNC93B1, UNKL, UPB1, USP2, UST, VAV1, VCAM1, VCAN, VDR, VEGFA, VEPH1, VMP1, VPS13A, VSIG4, VSIR, VWA5A, VWCE, WBP2, WDHD1, WDR13, WDR6, WDR72, WNK2, WNT16, WNT2B, WNT9B, WSB1, WSCD1, XDH, XIAP, XKR4, XPNPEP2, YTHDC2, ZBTB16, ZBTB20, ZBTB4, ZC3H12B, ZC3H12C, ZC3H12D, ZC3H7B, ZCCHC12, ZFAND2A, ZFHX3, ZFHX4, ZFP2, ZFP69, ZHX2, ZHX3, ZIC2, ZIC5, ZKSCAN1, ZMAT4, ZNF106, ZNF423, ZNF660, ZNRF1, ZSWIM1, ZYG11B

Column: 41598_2022_17510_MOESM11_ESM.xlsx-Sheet1-Hub_genes; 41598_2022_17510_MOESM7_ESM.xlsx-supplementary_output_Table_3-geneSymbol
Caption: Supplementary Information 11
Genes (109): ABCA5, ACSS1, AIFM3, ALDH1L1, ANKS1B, ASPA, ASTN2, ATP1A2, ATP1A4, B4GAT1, BAX, BEND5, BEX2, BEX4, CACNA1A, CACNA2D3, CD109, CDH7, CDKL2, CLCN4, CMYA5, COL4A6, COL9A3, CPEB1, CPNE9, DCAF12L2, DGKA, DHTKD1, EDA, ELOVL1, EPHX2, FGF13, FHOD3, FLRT1, FOXRED2, FREM2, GJB6, GREB1, INPP5J, KANK4, KCNA2, KCNJ11, KCNT1, KLKB1, LCN12, LCNL1, LRRTM3, LYPD6, MACROD2, MAPK4, MEGF10, MPPED2, MTHFD1L, MTMR7, MYO16, NAALAD2, NAP1L2, NBEA, NCOA1, NDST4, NECAB3, NLRC5, NPY5R, NSG1, P4HA3, PAQR8, PCCA, PCDH19, PEG3, PGRMC1, PHLPP1, PLA2G3, PNMT, PPP1R1B, PPP1R9A, PTGDS, RAB3IP, RIC3, RYR1, SLC13A3, SLC16A2, SLC1A3, SLC22A6, SLC22A8, SLC25A29, SLC2A12, SLC6A12, SLC9A2, SYBU, SYNGR1, SYT9, TCEAL2, TDRP, TGFB1, TGFBR1, TM7SF2, TMEM35A, TPD52, TRDN, TRPM3, TUB, USP54, VCAN, VSTM4, WFIKKN2, WWOX, ZNF385B, ZNF536, ZNRF3

Column: 41598_2022_17510_MOESM11_ESM.xlsx-Sheet1-Overlap
Caption: Supplementary Information 11
Genes (29): ABCA5, ASTN2, ATP1A2, BEX2, CACNA2D3, CD109, COL4A6, COL9A3, DCAF12L2, EDA, FGF13, FHOD3, FREM2, LRRTM3, MAPK4, P4HA3, PCCA, PEG3, PPP1R9A, RIC3, RYR1, SLC2A12, SYBU, SYT9, TGFB1, TGFBR1, TRPM3, TUB, VCAN

Column: 41598_2022_17510_MOESM9_ESM.xlsx-supplementary_output_Table_5-Gene_Symbol
Caption: There were 14 microRNAs targeting SLC2A12, including hsa-miR-33**5**  Supplementary Information 9
Genes (1396): ABCA1, ABCC6, ABCC8, ABCC9, ABHD16A, ACAN, ACD, ACE, ACE2, ACP5, ACTA2, ACTC1, ACVR1, ACVRL1, ADA, ADA2, ADAM12, ADAM17, ADAMTS13, ADAMTS15, ADAMTS2, ADAMTS4, ADAMTSL1, ADAR, ADARB1, ADARB2, ADCY10, ADCY6, ADD1, ADGRG1, ADIPOQ, ADM, ADORA2A, AGER, AGMO, AGRN, AGT, AGTR1, AGTR2, AHCY, AHDC1, AHI1, AHSP, AIF1, AIFM1, AIM2, AIRE, AK9, AKAP1, AKR1A1, AKT1, AKT1S1, AKT2, AKT3, ALB, ALDH18A1, ALDH1A2, ALDH2, ALG9, ALK, ALOX5, ALOX5AP, ALPL, ALPP, AMMECR1, ANGPT1, ANGPT2, ANGPTL4, ANGPTL6, ANKAR, ANKRD13D, ANKRD36B, ANKS3, ANKS6, ANXA2, ANXA5, AOC3, APAF1, APC, APEH, APH1B, APLN, APOA1, APOA2, APOA5, APOB, APOBEC3F, APOBEC3G, APOC2, APOC3, APOD, APOE, APOH, APP, AQP1, AQP2, AQP4, AR, ARHGEF11, ARHGEF17, ARID1B, ARIH1, ARL13B, ARVCF, ARX, ASAH1, ASAH2, ASPM, ATG13, ATM, ATP2B1, ATP6V0A2, ATP6V1E1, ATP7A, ATRIP, ATRX, AURKA, AVP, AVPR2, AXL, AZIN1, B2M, B4GALT7, BACE1, BARD1, BBS1, BBS4, BCHE, BCL2, BCL2L1, BDKRB2, BDNF, BET1L, BGLAP, BGN, BICC1, BIRC5, BLVRA, BMP1, BMP2, BMP4, BMP6, BMP7, BMPR1A, BMPR2, BOLL, BRAF, BRCA1, BRCA2, BRCC3, BRIP1, BSG, BST2, BTK, C11orf65, C12orf57, C13orf42, C1R, C3, C6orf58, C9orf72, CA1, CA2, CACNA1C, CACNA1D, CACNA1E, CACNA1F, CACNA1S, CACNB1, CACNB2, CACNB3, CACNB4, CALB2, CALCA, CALCR, CALR, CAMTA1, CARD16, CARF, CARHSP1, CASP1, CASP3, CASP8, CASP9, CASR, CAT, CAV1, CAV3, CBS, CC2D2A, CCDC184, CCDC80, CCDC86, CCER2, CCL11, CCL17, CCL2, CCL26, CCL3, CCL4, CCL5, CCM2, CCND1, CCNH, CCR2, CCR3, CCR5, CCR6, CD14, CD163, CD27, CD274, CD28, CD34, CD36, CD4, CD40, CD40LG, CD44, CD68, CD69, CD79A, CD80, CD86, CD8A, CDC42, CDH1, CDH2, CDH24, CDH5, CDIPT, CDK5, CDK5RAP2, CDKN1A, CDKN1C, CDKN2A, CDKN2B, CDKN3, CENPC, CEP152, CEP290, CEP295NL, CEP57, CEP63, CERK, CERT1, CETN3, CFH, CFL1, CFP, CFTR, CGA, CGAS, CGB3, CHD2, CHD4, CHD7, CHEK2, CHI3L1, CHIT1, CHN1, CHRD, CHRNA4, CHST14, CHUK, CLDN3, CLDN4, CLU, CMA1, CMC4, CMIP, CNNM2, CNTLN, CNTNAP2, COG1, COG2, COG4, COL11A1, COL11A2, COL18A1, COL1A1, COL1A2, COL22A1, COL2A1, COL3A1, COL4A1, COL4A2, COL5A1, COL5A2, COL6A1, COL6A2, COL6A3, COL9A1, COMT, CP, CPA3, CPAP, CPB2, CRABP1, CREB1, CREB3L1, CRHR1, CRP, CRYAA, CRYGD, CS, CSF1, CSF2, CSF3, CST3, CSTA, CTC1, CTLA4, CTNNB1, CTNNBIP1, CTSB, CTSD, CTSG, CTSK, CTSL, CTSS, CTTN, CX3CL1, CX3CR1, CXCL1, CXCL10, CXCL11, CXCL12, CXCL16, CXCL8, CXCL9, CXCR2, CXCR3, CXCR4, CXCR5, CYBA, CYCS, CYGB, CYP11B2, CYP19A1, CYP1A1, CYP21A2, CYP27B1, CYP2C19, CYP2C8, CYP2C9, CYP2J2, DAB2IP, DAND5, DCAF1, DCAF8, DCN, DCX, DDB1, DDIT4, DDR1, DDX41, DEPTOR, DES, DHFR, DHX36, DHX58, DICER1, DISC1, DKC1, DKK1, DLG4, DLL1, DLL3, DLL4, DMD, DMP1, DNA2, DNAH8, DNAJB11, DNASE1, DNASE1L3, DNASE2, DNM2, DNMT1, DNMT3A, DNMT3B, DOCK6, DOK7, DPP4, DPYSL5, DSE, DSP, DUT, DYNC2H1, DYRK1A, DZIP1L, E2F1, ECE1, ECE2, EDN1, EDN2, EDN3, EDNRA, EDNRB, EFEMP1, EFEMP2, EFNB2, EGF, EGFR, EGR1, EIF4E, EIF4EBP1, ELANE, ELAVL1, ELN, EMILIN2, EML1, ENAM, ENG, ENO2, ENPP1, ENTPD1, EP300, EPHB4, EPHX2, EPO, EPOR, ERAS, ERBB2, ERCC5, ERCC6, ERCC8, ESR1, ESR2, EWSR1, EXO1, EXT2, EZH2, EZR, F10, F11, F12, F13A1, F13B, F2, F2R, F3, F5, F7, F8, F9, FABP1, FABP2, FABP3, FAM20C, FARSB, FAS, FAT4, FBLN2, FBLN5, FBN1, FBN2, FCGR2A, FCGR2B, FCGR3A, FCGR3B, FEN1, FERD3L, FGA, FGF1, FGF12, FGF17, FGF2, FGF23, FGF7, FGF8, FGFBP2, FGFR1, FGFR2, FGFR3, FGFR4, FHIP1A, FHIT, FHL1, FJX1, FKBP14, FKRP, FLNA, FLT1, FLVCR2, FMOD, FMR1, FN1, FOXE3, FOXG1, FOXO1, FOXO3, FOXP3, FRZB, FSTL1, FTMT, FUNDC2, FURIN, FUS, FZD4, GAA, GABRD, GANAB, GAPDH, GATA3, GATA4, GATA6, GBA1, GCH1, GDF2, GDNF, GFAP, GFI1B, GGCX, GGT1, GH1, GHR, GJA1, GJB2, GLA, GLB1, GLI1, GLI3, GLIS2, GMPPB, GNA15, GNAQ, GNAS, GNB1, GNRH1, GORAB, GP1BA, GP1BB, GP6, GPC3, GPER1, GPHRA, GPHRB, GPT, GPX1, GREM1, GRIA1, GRIA2, GRIN2A, GRIN2B, GRM1, GRP, GSK3B, GSN, GSR, GSTO1, GSTP1, GSTZ1, GTF2I, GUCY1A1, GUCY1B1, GZMA, H2AC18, H2AX, H3-3A, H3-3B, H3-7, HAPSTR1, HAVCR2, HBA1, HBB, HBEGF, HBG2, HCRT, HCRTR1, HDAC1, HDAC5, HDAC6, HDAC7, HDAC9, HES7, HESX1, HEY1, HEY2, HEYL, HGF, HIF1A, HLA-A, HLA-B, HLA-C, HLA-DPB1, HLA-DQA1, HLA-DQB1, HLA-DRB1, HLA-DRB3, HMGA2, HMGB1, HMGCR, HMOX1, HNF1B, HNF4A, HOXB7, HP, HPGD, HPN, HPSE, HPX, HRAS, HSD17B10, HSPA4, HSPA5, HSPB1, HSPB2, HSPD1, HSPG2, HTRA1, IBSP, ICAM1, ICMT, ID2, IDUA, IFI16, IFI27, IFI44L, IFIH1, IFIT1, IFIT2, IFNA1, IFNA2, IFNAR1, IFNAR2, IFNB1, IFNG, IFT140, IFT172, IFT20, IFT74, IFT88, IGF1, IGF1R, IGF2, IGF2R, IGFBP3, IGFBP7, IHH, IKBKB, IKBKE, IL10, IL12A, IL12B, IL12RB1, IL12RB2, IL13, IL17A, IL17F, IL17RD, IL18, IL1A, IL1B, IL1RAPL2, IL1RN, IL2, IL21R, IL23A, IL23R, IL2RA, IL2RB, IL4, IL4R, IL5, IL6, IL6R, IL6ST, INO80, INS, INSR, INTS6, INVS, IPO8, IQCB1, IQSEC1, IRAG1, IRF3, IRF5, IRF7, IRF9, ISG15, ITGA2, ITGA2B, ITGA4, ITGA9, ITGAM, ITGB1, ITGB2, ITGB3, ITGB8, ITPR1, ITPR3, JAG1, JAK1, JAK2, JDP2, JMJD1C, JUN, JUP, KANSL1, KAT5, KAT8, KCNA1, KCNA2, KCNJ11, KCNJ8, KCNMA1, KCNN4, KCNQ1, KCTD7, KDM1A, KDM4C, KDM6A, KDR, KHDC1, KIAA0319L, KIDINS220, KIF12, KIF3A, KL, KLC4, KLF2, KLF4, KLF5, KLHDC2, KLK1, KLK4, KLK6, KLLN, KMT2D, KMT2E, KNG1, KPNA1, KRAS, KRIT1, KRT18, LAMA1, LAMP2, LBR, LCAT, LCN2, LDLR, LDLRAP1, LEF1, LEP, LGALS1, LGALS3, LGALS9, LIMK1, LIMK2, LIPA, LMCD1, LMNA, LMX1B, LOX, LOXL1, LOXL2, LOXL3, LOXL4, LPA, LPL, LRBA, LRP1, LRP5, LRP6, LRRC37A2, LRRC56, LSM11, LTA, LTBP2, LTBP3, LTBP4, MAGI2, MAN1B1, MAN2C1, MAOA, MAP1B, MAP2, MAP2K1, MAP2K5, MAPK1, MAPK14, MAPK3, MAPK8, MAPKAPK2, MAPT, MAT2A, MATN2, MAVS, MAX, MB, MBL2, MBP, MBTPS2, MCM3, MCPH1, MDM2, MED12, MEFV, MEN1, MEPE, MET, MFAP4, MFAP5, MFGE8, MGP, MICU2, MID1, MIF, MKS1, MLH1, MLST8, MME, MMP1, MMP10, MMP12, MMP13, MMP14, MMP2, MMP3, MMP7, MMP9, MMRN1, MMUT, MNX1, MOV10, MPO, MRE11, MSH2, MSH6, MSI1, MSX2, MT-ATP6, MT-CO1, MTAP, MTFMT, MTHFR, MTMR2, MTOR, MTR, MUC1, MUSK, MUTYH, MVK, MX1, MYBPC3, MYC, MYD88, MYH11, MYH3, MYH7, MYH9, MYLK, NAB2, NAMPT, NANOG, NAV2, NBAS, NBN, NDE1, NDUFA9, NEDD4, NEFH, NEFL, NEK8, NEK9, NES, NEURL1, NF1, NF2, NFATC1, NFATC2, NFATC4, NFE2L2, NFKB1, NFKBIA, NGB, NHERF1, NHP2, NID1, NKX2-1, NLGN3, NLRC4, NLRP1, NLRP12, NLRP3, NLRX1, NOD2, NOP10, NOS1, NOS1AP, NOS2, NOS3, NOTCH1, NOTCH2, NOTCH3, NOTCH4, NPHP1, NPHP3, NPHP4, NPHS1, NPPA, NPPB, NPPC, NPY, NQO1, NRAS, NRIP2, NRP1, NSD1, NSD2, NTF3, NTM, NTN1, NTS, OBSCN, ODC1, OFD1, OLR1, OPRD1, OR2AG1, OTX2, OXT, P2RX7, P2RY12, P4HA1, P4HB, PAFAH1B1, PAFAH1B2, PAH, PAK4, PALB2, PALS1, PAPPA, PARK7, PARN, PARP1, PAX2, PAX6, PBX1, PCDH12, PCDH19, PCNT, PCSK2, PCSK9, PDCD1, PDCD10, PDE4A, PDE4D, PDGFA, PDGFB, PDGFD, PDGFRB, PDK2, PDPK1, PDPN, PEAR1, PECAM1, PENK, PEX10, PEX12, PF4, PGAP1, PGAP2, PGR, PHACTR1, PHEX, PI4KB, PIEZO2, PIGG, PIGN, PIGT, PIGV, PIGY, PIK3C2A, PIK3CA, PIK3CB, PIK3CD, PIK3CG, PIK3R1, PIK3R2, PKD1, PKD1L1, PKD1L2, PKD1L3, PKD2, PKD2L1, PKD2L2, PKDREJ, PKHD1, PKN2, PLA2G7, PLAT, PLAU, PLAUR, PLB1, PLCD1, PLCL1, PLEK, PLG, PLOD2, PLOD3, PMM2, PMS2, PNPT1, POLR1F, POMC, POMGNT1, POMT1, PON1, PON2, POSTN, PPARG, PPBP, PPFIA2, PPP1R8, PPP2CA, PPP3CA, PPP3CB, PPP3R1, PRDM2, PRF1, PRKAR1A, PRKCA, PRKCB, PRKCD, PRKCSH, PRKCZ, PRKD1, PRKD2, PRKD3, PRKG1, PRL, PROC, PROCR, PRODH, PROM1, PROS1, PROZ, PRR5, PRTN3, PSAP, PSEN1, PSMA4, PSTPIP1, PTEN, PTGDS, PTGES, PTGS1, PTGS2, PTH, PTHLH, PTK2, PTPA, PTPN11, PTPN2, PTPN22, PTPRC, PTX3, PUF60, PVALB, PXDN, PXN, PYCR1, QDPR, QRICH1, RAB39B, RAB6A, RAB7A, RAC1, RAD50, RAD51, RAD51C, RAD51D, RAF1, RAPGEF2, RAPSN, RASA1, RASIP1, RB1, RB1CC1, RBBP8, RBFOX1, RBFOX3, RBP4, RBPJ, RCE1, RELA, RELN, REN, RET, RETN, RFC1, RHEB, RHOA, RHOD, RICTOR, RIGI, RIN1, RIN2, RLN2, RNASEH1, RNASEH2A, RNASEH2B, RNASEH2C, RNASEL, RNASET2, RNF122, RNF125, RNF213, RNF26, ROBO1, RP1, RPGRIP1L, RPL36A-HNRNPH2, RPL7A, RPS6, RPS6KA1, RPS6KB1, RPSA, RPTOR, RSAD2, RTEL1, RUNX1, RUNX2, RYR1, RYR2, RYR3, S100A1, S100A8, S100A9, S100B, SAMHD1, SAXO5, SCN2A, SCT, SCYL3, SDHB, SDHD, SEC63, SELE, SELL, SELP, SEMA3A, SEMA3E, SERPINA1, SERPINA3, SERPINB4, SERPINC1, SERPIND1, SERPINE1, SERPINF1, SERPINF2, SERPINI1, SETD2, SETX, SFRP1, SFRP4, SGK1, SH2B3, SH2D1A, SHBG, SHH, SHOC2, SIRT1, SIX5, SKI, SKIC2, SLC11A1, SLC12A1, SLC12A2, SLC17A5, SLC19A1, SLC1A2, SLC24A3, SLC25A24, SLC26A2, SLC27A2, SLC2A10, SLC2A9, SLC6A4, SLC9A1, SMAD2, SMAD3, SMAD4, SMAD6, SMARCA4, SMARCD1, SMO, SMTN, SOCS3, SOD1, SOD2, SOD3, SOS1, SOST, SOX10, SOX11, SOX17, SOX2, SOX9, SP1, SP7, SPARC, SPARCL1, SPATA31F1, SPCS3, SPECC1L, SPI1, SPP1, SPTAN1, SRC, SRCAP, SSH1, SST, SSTR1, SSTR2, STAC3, STARD13, STAT1, STAT2, STAT3, STAT6, STIL, STING1, STK11, STRA6, STUB1, SULT1A3, SUSD1, SYK, SYN3, SYNE1, SYNGAP1, SYP, TAC3, TAGLN, TAP2, TARDBP, TBC1D24, TBC1D32, TBK1, TBL3, TBX2, TBX5, TBX6, TBXT, TCF20, TCHP, TCN2, TCOF1, TEK, TENT5A, TERF2IP, TF, TFAP2A, TGFA, TGFB1, TGFB2, TGFB3, TGFBI, TGFBR1, TGFBR2, TGFBR3, TGIF1, TGM2, TGOLN2, TH, THBD, THBS1, THPO, THSD1, THY1, TIE1, TIMM8A, TIMP1, TIMP2, TIMP3, TIMP4, TINF2, TLDC2, TLN1, TLR2, TLR3, TLR4, TLR7, TLR8, TLR9, TMEM114, TMEM132B, TMEM184C, TMEM196, TMEM231, TMEM67, TMLHE, TNC, TNF, TNFRSF10A, TNFRSF11A, TNFRSF11B, TNFRSF12A, TNFRSF13B, TNFRSF1A, TNFRSF1B, TNFRSF25, TNFSF10, TNFSF11, TNFSF12, TNFSF13B, TNFSF14, TNNI3, TNNT2, TNRC6B, TNS1, TOX, TP53, TP63, TPO, TPR, TPTE2, TRDN, TREX1, TREX2, TRIM25, TRIM27, TRIM31, TRIM46, TRIM5, TRIM56, TRPC1, TRPC3, TRPM4, TRPV4, TSC1, TSC2, TSC22D3, TSPAN5, TSPO, TSPY1, TTC21B, TTN, TTR, TUBA1A, TUBB2B, TULP3, TWIST1, TYK2, TYMS, TYROBP, UBE2W, UBE4B, UCHL1, UFD1, ULK1, UMOD, UNC93B1, USF3, USP18, USP9X, VANGL2, VCAM1, VCAN, VCL, VEGFA, VEGFC, VHL, VIM, VIP, VKORC1, VSX1, VTN, VWF, WASF1, WDR19, WDR62, WNT1, WNT3A, WNT9B, WRAP53, WRN, WWOX, WWTR1, XDH, YAP1, YWHAB, YWHAQ, YY1, YY1AP1, ZMPSTE24, ZMYM5, ZNF618, ZNF627, ZNF98, ZXDC
